Gene lists read by software from the paper's tables and supplementary files (Rummagene). Names were converted to human gene symbols, whatever the organism studied; row order is not kept.

Genes (7): ABCA1, ATOH7, ELN, LMX1B, MADD, NR1H3, SEPTIN9
Column: genes-12-01135.nxml--Gene
Caption: segment development, with LMX1B transcripts being identified in the ciliary body and trabecular meshwork (**Table 2**)  List of IOP and POAG genes under investigationABCA1ATOH7ELNLMX1BMADDNR1H3SEPT9

Paper: PMC8391305
